Paper: PMC13547627
Gene lists read by software from the paper's tables and supplementary files (Rummagene). Names were converted to human gene symbols, whatever the organism studied; row order is not kept.

Column: ab-251032-Supplementary-1.pdf-1-KEAP1
Genes (5): GAPDH, HMOX1, GSTA1, ACTB, NQO1

Column: ab-251032-Supplementary-4.pdf-0-Unnamed_0
Genes (16): ALPL, FCMR, MEFV, NAIP, CCR10, ITGAL, PLA2G4D, CXCR2, HSPA6, ELF3, HYOU1, CSF3R, MZB1, DUSP2, CXCL2, IL1B

Column: ab-251032-Supplementary-4.pdf-1-PLA2G4E
Genes (12): ZBED2, STARD9, PRSS27, RGS5, AAMDC, SLC5A1, GSTA1, VAV1, THEMIS2, MS4A18, SPNS2, TRPV3
